Gene lists read by software from the paper's tables and supplementary files (Rummagene). Names were converted to human gene symbols, whatever the organism studied; row order is not kept.

Genes (6): F2 F3 F5 F7 F8 ATP5PF
Column: ijn-17-3463.nxml--Formulations_Code; ijn-17-3463.nxml--Formulations
Caption: film formulations is presented in Figure 3 along with permeation parameters as shown in **Table 6**  Permeation Parameters of Propranolol HCl Transdermal Nanocompositesµg/cm2hrF1F2F3F4F5F6F7F8

Paper: PMC9359522
